Paper: PMC8469766
Gene lists read by software from the paper's tables and supplementary files (Rummagene). Names were converted to human gene symbols, whatever the organism studied; row order is not kept.

Column: nutrients-13-03256.nxml--Selenoproteins_Relevant_to_Thyroid_Health
Caption: against oxidative DNA damage induced by hydrogen peroxide (H2O2) and lipid hydroperoxide, and inflammation (**Table 1**)  Main selenoproteins associated with thyroid hormones functions, antioxidant defense, cellular distribution, and associated pathologies in case of Se deficiencyIodothyronine deiodinase (DIO)DIO2DIO3Glutathione peroxidase (GPX)GPX2GPX3GPX4Thioredoxin reductase (TXNRD)TXNRD2
Genes (6): DIO2, DIO3, GPX2, GPX3, GPX4, TXNRD2
